Source: Rummagene, which extracts columns of genes from supplementary tables. Genes are given as human symbols even where the study used another organism, and not in the table's order.

Genes (17): FARS2, TRAF3, MANBAL, IPCEF1, DKK4, SGMS2, HPS4, RARA, DAAM1, RNF43, TMOD1, ALOX12B, LZTFL1, PIK3CD, DCUN1D4, AAGAB, TANC1
Column: 13148_2021_1130_MOESM1_ESM.csv--gene
Caption: with biologically relevant on the 22 autosomal chromosomes. Our analysis indicated that the top **1**  Additional file 1: Table S1. The top 17 DMP-associated genes (screened by the enrichment of DMPs on their promoter regions) on the 22 autosomal chromosomes according to the analysis of 14,120 DMPs at a false discovery rate (FDR) threshold (P < 5*10-11)

Genes (14): DLG2, PTPRR, CCDC182, MEF2C, CEACAM8, TAFA2, THSD7B, IL9, OR51A7, MINAR2, OR51L1, GRIN2B, OR51I1, IBA57
Column: 13148_2021_1130_MOESM4_ESM.csv--gene
Caption: commonly observed in high-grade serous subtype ovarian cancer (HGSOC) [36]. Our EWAS indicated that 58**4**  Additional file 4: Table S4. The top 20 DMP-associated genes (screened by the enrichment of DMPs on their promoter regions) on the 22 autosomal chromosomes according to the analysis of 2969 DMPs at a false discovery rate (FDR) threshold (P < 5*10−3)

Genes (251): GIT2, GNAO1, INPP5B, PLXNA2, WNT5A, SIPA1L2, TSC1, TBC1D9, DAB2IP, AKT2, DOCK10, USP6NL, NGEF, CCL16, TBC1D4, TBC1D2B, MCF2L2, CYTH4, SNX18, SOS1, TBC1D16, ARFGEF3, RHOBTB1, CDON, CD2AP, RGS3, AKAP13, PTK2, RHOT1, NDEL1, GPR4, SH3BP4, DNM1L, PLCE1, TBC1D1, RASA3, EFNA5, ASAP2, CDC42SE2, TBCK, BCR, DEPDC7, ANKRD27, ARHGEF1, FBXO8, PLXNC1, MAP4K4, PREX2, IQGAP2, MADD, IQSEC1, RHOA, LRCH1, KITLG, SIPA1L3, RASGEF1A, TBC1D2, ARAP2, PDGFRB, RGS14, FGD5, RELN, CCL26, RAB11FIP2, SOS2, NCKAP1L, SRGAP3, DNMBP, LYN, KALRN, DOCK2, ARHGEF4, PRKG1, DVL3, FGD3, ARHGEF11, CORO1C, RAP1GAP2, PAFAH1B1, TIAM2, EZH2, CUL3, SBF2, DLC1, FGD6, NRP1, LPAR1, TBC1D19, RAP1A, ITPKB, DOCK4, KANK1, SNX9, RGS12, SHOC2, RIN2, TBC1D24, CGNL1, DOCK1, GBF1, KANK2, ARHGAP24, ARHGAP31, ADAP1, RABGAP1, SEC23B, ZC3H15, ARHGAP10, SPRY4, NF1, RGS7, DENND1A, ARHGEF28, BCAS3, FLOT1, TBC1D5, ARHGAP32, RALGPS1, AUTS2, EPHB2, ARHGEF10L, LIMS1, RASGRP2, ARHGAP35, SFRP1, TGFB2, DOCK5, RABGAP1L, ASAP1, EPS8, DENND1B, WNT4, DOCK8, SIPA1L1, ARHGAP15, ECT2L, FARP2, RHOH, GAPVD1, RASA2, TBC1D14, MMD2, MCF2L, PSD3, ARHGEF3, GARNL3, DEPDC5, ARHGAP19, ARHGAP22, RANGAP1, GPR35, AGFG1, HTR2B, TBC1D10A, PSD2, SCRIB, PREX1, ADAP2, NRG1, HEG1, PLEKHG7, SYDE2, ARHGEF33, RALGPS2, PTPRN2, RGS16, AGAP1, CHN1, RANBP3, RAPGEF2, TBC1D7, OBSCN, DOCK9, RASA1, ERRFI1, TBC1D12, ARHGEF38, LRRK2, PKP4, ROBO1, EPHA1, ABR, SOD1, IQSEC3, RASGRP4, RAP1GAP, FBP1, VAV3, ITGA6, ADRB1, TIMP2, ARRB1, ARHGAP26, SRGAP2, S100A10, VAV1, FAM13B, CYTH1, GPR20, SGSM3, ACAP1, RABEP1, CCL19, SLIT2, ARHGAP12, RAPGEF1, LPAR6, NEDD9, STARD13, SRGAP1, STAMBP, ITGB1, ARHGEF7, TBC1D8, ARHGAP29, CYTH3, EPS8L3, GNB5, AGRN, RASGRP1, GRB2, CCL15, TBC1D15, ARHGAP9, RIC8B, RAB3GAP2, RALGAPA2, MAPKAP1, MTOR, RASGRF1, ARHGAP23, ARHGAP18, ABL1, AJUBA, CHN2, PLEKHG5, TBC1D22A, GNAQ, MET, TIAM1, EPHA4, RGS6, GPR65, PLEKHG1, RASAL1, TBCD, DNM2, RGS20, TRIO, NTRK1, FARP1
Column: 13148_2021_1130_MOESM2_ESM.csv--gene
Caption: signal transduction followed by RAS protein signal transduction and cell–cell signaling by WNT (Fig. **2**)  Additional file 2: Table S2. The list of differentially methylated genes that are involved in modulating small GTPase activities according to the 9313 DMPs in GO enrichment analysis

Genes (267): PPP2R2A, ITGA5, JAK3, SOS1, KSR2, NFATC4, SMAD3, PRLR, PPP3CA, ITGB1, ITGAV, MAP4K3, RASGRF1, PLA2G12B, KSR1, ROR1, RASA3, PAK2, TAOK2, WNT5B, MAP4K1, RAPGEF2, MAP3K5, PTK2, EFNA5, VANGL1, MAP2K1, PLA2G6, LAMA1, ITGA11, PDGFC, GNA12, TGFBR2, SYK, IL2RA, GRB2, THBS4, ZAP70, FZD9, PDGFD, ITGA9, PPP2R3C, CTBP1, LGR4, MAP2K6, MAGI1, ERBB4, DAAM1, LGR6, ITGA1, FOXO3, TGFBR1, PPP2CA, CTNND2, TGFB2, FZD3, TNFRSF1A, RELN, VWF, EIF4E, PRICKLE2, FZD5, DKK4, ABL1, BCL2, RAPGEF5, CCND1, RPS6KA2, RASSF5, LPAR6, EGFR, LAMC1, PPARD, DUSP16, PTEN, ROR2, FZD6, ZNRF3, WNT5A, TCF7L1, COL9A1, PLCE1, NFATC3, PLA2G2A, MAPK12, PHLPP1, CASP3, RAP1B, CACNG3, FBXW11, CREB3L2, TAB2, CHD8, IRS1, NTRK1, PLA2G3, RAB5C, ITGB7, PAK4, MAGI2, IL2RB, RPS6KA5, ROCK2, WNT2B, LRP5, CACNA2D3, AXIN2, FOSL1, SOS2, VEGFB, RHOA, PIK3AP1, GNG13, COL2A1, TAOK1, TLE3, WNT4, PRICKLE1, LRP6, PDGFB, FGF22, IL6R, CACNA1H, MAPK14, WNT7B, FLT3, CACNA1B, RASA2, TNXB, PDGFRB, CACNG1, GNB4, CER1, FLT1, PAK6, TEK, WNT9B, AXIN1, RASAL1, RASA1, FLNB, PRKCB, ARRB1, RPTOR, SHC3, AKT2, RAP1A, CREB3L1, MAP2K5, CACNA1C, ETS1, RNF43, PIK3R1, TSC1, PRKCA, PPM1B, CCNE2, NOTUM, SGK3, ANGPT2, MKNK2, CAMK2G, IL2, SERPINF1, COL1A1, TLR2, PPP2R5C, PLCG2, CACNG7, TLE1, RASGRP2, TCF7L2, TIAM1, NLK, CALML4, GNB5, KDR, ATF6B, PLA2G4D, SHC4, BTRC, PIK3R6, PLA2G4A, PLCB4, MYC, CSF1R, BRAP, MECOM, LGR5, PRKAA1, RASGRP4, CSF3, KITLG, CTBP2, MAPT, RRAS2, PLA2G4E, STK4, GNG12, PTPN11, PAK1, COL4A2, CACNA1S, LPAR1, MAP4K4, FGF8, IL1R1, WNT3, TAOK3, GAB1, ITGA6, CSNK1E, ANGPT1, CREBBP, WIF1, EFNA2, STK3, CTNNBIP1, ITGB3, CREB5, LAMA3, YWHAE, CACNB4, C8orf44-SGK3, PIK3CD, ANGPT4, EFNA3, NKD1, MET, INSR, TBL1XR1, RASGRP1, RHEB, SGK1, LAMC3, FN1, FLNC, GNG7, LPAR3, DVL3, NF1, BCL2L1, SFRP1, CTNNB1, MRAS, IGF1R, MTOR, MAP3K13, PLD1, GRIN2A, CAMK2B, CACNA1I, PLA2G4C, IL1RAP, LAMB4, DAAM2, LAMA5, RALB, SMAD4, CACNG4, GAB2, CDK6, SHOC2, PPP2R2B, EIF4B, ITGB5, COL6A3
Column: 13148_2021_1130_MOESM3_ESM.csv--gene
Caption: To understand the overall functional relevance of 9**3**  Additional file 3: Table S3. According to the KEGG pathway, the list of differentially methylated genes is determined by 9313 DMPs and is involved in the PI3K-AKT, MAPK, RAS, and WNT cancer signaling pathways analysis

Paper: PMC8296615
